Paper: PMC3235052
Gene lists read by software from the paper's tables and supplementary files (Rummagene). Names were converted to human gene symbols, whatever the organism studied; row order is not kept.

Column: v1.xml-Table_4-ligand
Genes (8): RPL41 RPL39 UBA52 RPL35 RPL34 RPL36 RPL38 RPL37
